Gene lists read by software from the paper's tables and supplementary files (Rummagene). Names were converted to human gene symbols, whatever the organism studied; row order is not kept.

Genes (13): ATP7A ATP7B CDKN2A DLAT DLD FDX1 GLS LIAS LIPT1 MTF1 PDHA1 PDHB SLC31A1
Column: Table6.XLSX-correlation_spearman-Table_S6_Spearman_correlation_analyses_between_CuRGs_and_TEX_markers_in_external_validation_cohort; Table5.XLSX-correlation_spearman-Table_S5_Spearman_correlation_analyses_between_CuRGs_and_TEX_markers_in_training_cohort
Caption: Click here for additional data file

Genes (9): CD274 CTLA4 HAVCR2 IDO1 LAG3 PDCD1 PDCD1LG2 SIGLEC7 TIGIT
Column: Table6.XLSX-correlation_spearman-Unnamed_1; Table5.XLSX-correlation_spearman-Unnamed_1
Caption: Click here for additional data file

Paper: PMC10126426
